Gene lists read by software from the paper's tables and supplementary files (Rummagene). Names were converted to human gene symbols, whatever the organism studied; row order is not kept.

Genes (1483): MT1F CCNJL EHBP1 IFI44L RHOU UGT3A2 OAS2 COMT GJB1 PTPRM ZCCHC2 SLC39A5 MPZL3 CHPT1 IL15RA IL18 PLPP3 MMP24 XPR1 SGK1 NFKBIZ MYC CPQ ATP6V0D2 CSRNP1 FOSL2 SCAMP3 DGKA PLCL1 RAB29 MANBA P3H3 PGCKA1 SH3RF2 PITX1 RBM46 LAMB2 TACC2 LGALS2 ICAM1 TENT5B CP S100A14 GALNT18 CPM HLA-E SMOX IL1R1 ENPP5 CHML SLC48A1 MGMT UXS1 IRF1 SDC1 DUSP2 FLNC GULP1 CTIF ARHGEF28 MST1 RAMP1 GSTA1 SLC15A2 SNX8 HLA-F GREB1L JUNB NPC1 C10orf95 PCSK5 CDC50A ENPP2 COL12A1 CPED1 SLC8B1 PVR TMEM54 ABCC3 ATP7B WWC1 SLCO2B1 CAMTA2 ME1 SMPDL3A CCN2 G6PD GCLM AKAP7 F3 GSTM3 WNT5A B3GALT1 BATF DST LPIN2 AIFM2 EMC3 PLK3 PEX6 PRKCH ABCA1 REEP5 ZNF503 GOLT1A ADGRA2 ILDR2 EGFR CNIH1 ORM1 HEXB SLC12A7 HAGHL FKBP7 PRPS2 TAP2 CACHD1 MICA IRF2BP2 CYGB HYI SRGAP1 GFOD1 TMPRSS2 SLC17A5 ISG20 GLRX2 HMOX2 PRSS8 ALDH5A1 DEPTOR MCRIP2 MX2 PIGZ IFI44 SUSD3 ST14 SYT13 EFHD1 SERPIND1 HNF1B PTP4A1 PTPRE CDC42EP2 IGSF1 PITPNM2 MDM2 TMEM158 ZG16 CREB3L3 OSMR CEBPB PLEKHH2 TINAGL1 FTCD PIK3C2G CTU1 CYP1A1 DDX60 PLAAT4 MAGI1 IDS INHA BBS9 HSD3B1 CNTN3 TGFBR3L ZNF419 VGLL3 SPP1 NSG1 MR1 EPO DUSP3 FNIP2 BHLHE40 ELF3 ANK3 MT1H FAM3B RAB15 PNP NIBAN2 NAGLU GPC3 TMEM74B KLB RHOB PAG1 SPSB1 HTATIP2 C3orf52 NDFIP2 SERPINA1 LAMC2 ODAD3 CEL RIT1 FOXP1 MTLN INHBA FAH SULT1C2 ANXA8 ESRRG ID4 SNORC SMIM13 FAM110C NEDD4 CBLC ANTXR2 LCP1 MORC4 SYNPO PROC MGLL CEBPD ACOT4 CTSL LIN7A SQSTM1 HDAC9 RAB11FIP4 HEG1 MBNL2 TM4SF5 JOSD1 BACE2 OGFRL1 ATP2B4 CAPN5 MBNL1 DPEP1 CFI SDHA PLAAT3 MGAT4B COMTD1 FLRT3 RTP4 AKR1B10 SEMA3C PTGS2 ANGPTL4 ME3 GCNT4 DACT1 SMIM29 TMEM232 BIRC3 KLHL5 H2AC25 GUCY2D ARPC1B INKA2 DDX60L MINDY1 LTBR CRYAB LGALS8 ZMAT3 CDH6 COL6A1 RASEF FAM47E PLCD3 STARD10 GALT AFP IRS1 ITPKA TUBA4A GPRC5A SLC68A1 TTR PIWIL2 C2orf72 BAG3 ALOX5AP PXDC1 TXNRD1 CPT1A NR3C2 FGL1 NFIC GLB1 DKK1 ERP27 FAM241A SLC43A1 ACAP1 PLEKHF1 IFIT2 REEP1 CLIC6 MPC2 AOPEP ALDH1L1 ITPKC ST6GALNAC1 MAPK13 BCO2 GSTA2 PROSER2 NABP1 MT1X FRMD6 IDH2 PLP2 GLYCTK HSD17B2 ACOX2 UNC5B CSRP1 STK17A P4HA2 HKDC1 ERLN AXL HLA-A GDF15 PCSK1N PLEKHA2 ANXA1 TBC1D2 DYSF CHRD TAP1 SPATA6L GPR87 CD47 OXT UBL3 UGT3A1 CD46 FXYD5 USP35 CFH OAF HIF1A PLAAT5 DDC TM4SF4 MGAT5 TF MEIS1 PDE6A GRHL2 IGF2 NUCB1 GM2A BLVRA AGXT PROX1 TRIM25 MOB3B CTSO SESN1 FURIN GBP2 ARHGDIB TFPI2 DPP4 TENT5A VMP1 CCDC68 NKX3-1 MAN2A1 ENPP1 CTSD AKR1C2 RDH13 CLDN18 ALOX15B TGFBR2 CLU STAT1 SOD3 DOCK5 MFAP3L BLVRB SAR1B SLC44A3 LIPA NAV2 TMBIM1 TRAM2 EPN3 GPR155 TRIM14 GPNMB RNF212 HP PLA2G4A DEPP1 FRMD4A SIAE SYBU FOS PNPT1 GLIS3 LMF1 CIDEB SAA2 CDKN1A BAG2 XAF1 CDS1 BATF3 F2 CREG1 SYNE3 HMOX1 PSD3 ADARB1 ID2 HAAO NUDT9 TRIML2 ABLIM3 ELOVL1 COBLL1 GADD45B FAM107B MAP2K2 KRTCAP3 DAAM2 ALS2CL SLC41A2 TPGS1 ABHD12 NPTN GBP1 CMBL LTBP3 UBE2M ACMSD AVPR1A CITED4 NID1 TBC1D4 FSTL3 NAT1 DNAJB1 TPD52L1 APH1B NEURL1 CYB5R3 EGR1 KCNMB3 RAB6B PIK3AP1 MAF TNS1 CMTM7 STK39 GAS6 NFIA KLRG2 HAPLN3 SYTL5 HSD17B11 BTN3A2 CHPF2 RNLS ERMP1 GLTPD2 ACSS3 HERC6 SH3TC1 GRHL1 NRCAM AKR1C1 PRSS22 ANGPTL3 BMF AMBP OLFML3 KITLG JUN MVP TMCO4 SHROOM1 ANXA8L1 RGS20 RAB27A ST3GAL6 C1orf115 DUSP15 DDAH1 SERPINF1 STAT3 RAB26 COL22A1 S100P TANC2 SLC43A3 AK4 CHST2 GPCPD1 PAM PLIN2 TYMP CUBN TGFB2 NPY MLXIPL PELO SCARB2 FREM2 STK17B SLFN5 TMEM156 TRADD TFPI ZNF467 IRAG2 ELFN1 TMPRSS13 LRPAP1 PGF LEPROT SOX6 CBX4 TC2N IFFO2 LGALS3BP MECOM GIPR SUCLG2 TTC39A FILIP1 EFNA1 SP140L ARAP2 KCNH2 GABRE ARG2 ANXA9 MUC1 BCL6 ORM2 OVGP1 PPARD PDGFB PTPN3 ABCA5 ILRUN ADGRG1 AKR1D1 ADAMTS1 ACO2 IDUA FBXO32 MT-ATP8 CDX2 PLA1A IFNGR1 IRF7 PDGFC SH3YL1 CAV2 NMI JUND LMTK3 ORAI1 HPX HABP2 RRAGD LMO7 FBXO6 TMEM140 SERPINC1 TM4SF18 DYNLT3 ALB NPW MAP7D2 SLPI MT1E KLF3 SLC30A1 AHR HSD3B7 SPHK1 ZFP36 PLCB1 HPD PWWP3B WFDC3 HAO2 IFIT3 ERVMER34-1 KNG1 CD9 NRGN EPB41L4B A2M CD109 EHD4 SPTSSB SCARB1 NCOA7 OLR1 TNFRSF19 UAP1L1 BICC1 RGS2 MAPK4 ANO1 CCDC80 MXRA7 RAB42 HIPK3 SPTLC3 TMEM82 SERTAD1 P4HTM PSD4 MAP1A NEFH IL17RE FUCA2 DOCK9 CRIM1 MX1 CCL20 PRKCE TTC39C PSMB9 EDN1 TUFT1 LIPG MICALL2 ATP8B1 PID1 MASP1 MIA2 HS3ST1 KLF9 SMPD1 SLC8A1 TMED5 UNC5CL MYRF MAP1LC3B2 RASGRP3 ATP6AP1 IFI6 TRIM38 ANGPT1 AGT FBXL15 TBC1D8 SPAG4 UBE2L6 ANKRA2 CYP1B1 ATAD3C C1QTNF1 TMEM102 CD302 RPRD1B KRT6A APOL2 PSTPIP2 SLC12A4 FRK NKD2 GALM IMPDH1 ACSS2 TMEM37 HECA CPS1 PIP4K2A PLGLB1 GALK1 PARP12 PCSK6 SARM1 SMPDL3B ACADVL SRPX HSD17B8 PTPRJ VWCE NAPA PLS3 THRB VSTM2L GRIP2 HES1 PDE11A NEU1 CCN1 FBXO4 SLC4A4 PROM1 ZBTB20 SERPINA5 DHRS3 ARHGAP18 SEMA4B FOSL1 MYO9A SPINT1 HPR IQGAP2 CLYBL CATSPERG BIN1 PTK2B ALDH1A1 DTX3L SUGCT SCNN1A WASF3 SCN7A CDH3 MAOA ARID5A AREG LGALS9 SERPINB1 CFD DBP PRRG1 CYP2J2 LYST KISS1 IGSF23 CXCL16 CFTR GABRA2 ACSM2B SYTL1 ROBO2 EMP2 HES2 LIPH ADAMTS6 PER1 F12 ITPRID2 AGR2 PROCR MOBP TBC1D7 MT1G HCAR3 SLC16A6 MPV17L SFN RAB32 GCNT3 A1CF B3GNT8 TRANK1 FUT4 APOH TMEM176A EXPH5 KRT7 ZDHHC14 TMEM106B ZNFX1 ABAT SORD TMEM225B NQO1 IHH B2M AIG1 HIP1R BRI3 SLC16A4 SLN DUSP9 PIM3 PNMT ANKRD33B PARM1 ITGB6 VSIG2 ALKAL1 S100A9 MOCOS SH2D4A NCEH1 HPN HPGD BMP1 FOXN2 SNX2 HNMT RCL1 SLC7A7 FRAT2 ANKRD1 SLC7A8 ZBED3 ARL4C SLC6A4 BTN3A1 CXCL2 FMOD GBP3 UBASH3B DPPA3 MMP16 IGFBP7 NALF1 SOD2 SPOCD1 KLF4 ASPH PFKP VTN ACSF2 C17orf67 ONECUT1 TACC1 LAD1 GPM6A ESD MARCHF2 DOK6 CBR1 SAT1 LAYN HERC5 SPINK13 FBLN5 GALNT2 IGFBP4 TAPBP LPCAT1 HSPB8 GSTA4 MTUS1 RBP4 RNF128 ATP6V1C1 NIPAL1 SNTB1 RNASE1 OVOL2 SAA1 IL2RG PLAAT2 PLK2 TRIM22 SFTA2 IFIH1 PLXNC1 FABP3 MPPE1 GSTM4 TNFRSF1A NECAB1 RNF114 SEMA4G CTSA EHD2 PHLDA2 CDV3 CLGN H2BC11 CXCL10 PAQR8 TSC22D3 AMN TNC FRAT1 CFL2 H2AC6 CLIC5 UPK3A GC SERPINE1 MPZL2 VAMP5 FAM13A CARD16 MMP23B ETFB RAB27B PPP1R3C SESN3 PCDH17 MET HOOK1 PRR5 ENDOD1 ANXA2R SAMHD1 PKN1 SPRYD7 TM4SF1 DHRS7 ABCC6 MAT1A ANPEP IFI35 TENT5C PSMB10 CPPED1 NR1H4 TBX3 BCL3 IDH3A WNT4 SLC4A8 ALCAM GBE1 PPARG STOM IFITM10 APOL6 NNT FABP1 RDH10 ASGR1 STEAP2 MELTF SLC1A3 KCNJ16 NYNRIN SOX9 SCUBE1 ACTA2 IER5 TIMP3 RIGI ITGA3 ATP13A3 CASP7 DUSP1 H2BC5 ANXA4 PALMD SLC22A3 RSAD2 COL14A1 DUOXA2 CPEB4 INPP5D ZNF563 TRIM9 MYH14 IFIT1 MAPK8IP2 APOA1 HLA-B TMEM14A SERPINF2 ACSM2A VCAN MACC1 SLC15A3 RASSF6 TFEB TJP2 RHOBTB1 TSHZ2 SEL1L3 IL6R APLP1 AHNAK2 SHISA4 IL6ST KCNIP4 SERPINB8 PRSS3 RNF149 CD68 ZNF488 EFEMP1 TCEAL1 MEF2C ZHX3 PSORS1C1 NAAA LHPP FBXO2 HERC3 ZBTB16 GPAT3 DGAT2 PGC PRICKLE2 PECR GATA5 NR5A2 HK1 SC5D RNF103 RPP25 EGR2 OAS3 FGG HMGCL MMP24OS RPS6KA3 EDIL3 FAM43A CSF1 EPHX2 LEPR PLD1 SRPRB PIGH KLF13 CLDN4 C2 RBMS3 BDNF RRAS UBA7 RAB12 PYGB SAMD4A SMARCA2 MLPH MMAA OPN3 TBC1D2B HMGCS2 PPARA TMEM51 CCDC51 DIO1 STX11 BAAT PRR15 COTL1 PARP10 GPX2 PEA15 ASGR2 TSPAN15 TMCC2 NDRG1 SERINC2 CHST3 SELENOP CEP85L STARD5 FOSB RSPO3 NCF1 TDO2 KLHL21 TMEM255A JAG1 CD164 ARRDC3 AKAP1 COXFA4L3 PLXND1 MT-ND4L SCUBE2 TMEM45B LRG1 ANG TMEM91 CREB5 LURAP1L GLS GNE LRP11 RND1 EPS8L2 RTN4RL2 ARRDC4 RAB11FIP1 RNF217 SVIP ZC3H12A TIFA ZG16B ACHE RFX6 ABCA12 CSF3R DGCR6 NFKB1 SPATS2L CASK CEACAM1 SLC7A2 CFB APOB SLC30A2 LAMP3 ADAM9 TCEA3 PDGFRA FILIP1L IL32 PDGFA PRNP ECH1 PSAPL1 ZNF468 ADAMTSL4 NNMT NEFL HABP4 RILP IL4R GNS IFI27 TUBB4A GSTK1 NEDD4L TP53INP2 SMAD9 ACSL4 DLL1 TMEM176B TP53I3 SUN2 PYGL ACSL5 RGCC RUNX1 APOA4 EFNA3 HEBP1 LAMC1 SULT2A1 SOX15 GADL1 SLC20A1 SSBP2 AGR3 SELENOO H4C8 LAMA1 SP100 NUPR1 METRN SQOR FRMD4B GLCCI1 PHKA2 ATP1B1 ACAA1 SORBS2 C4orf33 CEBPA VCAM1 CEMIP2 SPON2 HELZ2 STAP2 ADGRD1 TAFA4 FBXL8 MAP2 INPP1 LETM2 HPS3 OTUD1 PARP9 DEFB1 MT2A ANKRD29 IFIT5 SETD7 SLC25A28 SP8 PHLDA1 ASCC3 RFTN1 MICAL2 MYOF ITM2B F2RL1 AQP3 RASD1 ANXA5 LGI4 FAM114A1 SP110 NRBP2 RAB31 ARL6IP5 SGMS1 TRNP1 COQ8A JAK1 SLC67A1 EPDR1 TRIM21 RETREG1 C5orf24 TSPAN7 C1S DAB2 CCND3 METRNL ABCD3 SBSPON CIMAP1B RASGRF2 TMEM64 GALNT3 KLF12 LBP S100A6 CD58 RND3 N4BP2L1 DENND2D SULT1A1 EPS8 MBL2 PLG PDE8B ZHX1 APOL1 IP6K3 PRRG4 PAPPA HSPA12A COPZ2 SPX SGMS2 SULT1A2 ASAP2 MTTP EPAS1 H2BC21 ADAM15 CPEB2 VEPH1 PLEKHA4 SGK2 KHK GASK1B LGALS3 ASAH1 PACSIN2 ABCG2 TFCP2L1 ARHGAP6 CAST RIPOR2 P2RX4 CD55 PARP14 GLDC AFAP1L1 DONSON PSMB8 TSPO IER5L PKP3 CDCP1 TBC1D8B ARID5B FKBP5 CTSB ITGA1 FAM89B RRM2B FADS3 PTCHD1 SMLR1 APOC3 SLC38A3 OTULINL SNCA CCDC183 ERBB3 ITPR3 PCP4 ANKS4B OAS1 NIPSNAP2 PARD6B CXCL17 ABCA7 ZCCHC24 C1R ARSA F10 TNFSF13B H1-2 THSD7A TFRC ADGRG6 HCAR2 MBNL3 SLC18B1 RAP1A BATF2 IFI16 MESP1 CAMK2N1 PUS7L EEF1A2 SSH2 F8A1 HLA-C G0S2 SLC51B UGCG PLAC8 ESAM LTB EMP3 HPSE AHSG THBS1 PRSS23 OSGIN1 TPRN RRAD CPD HGD SCIN SREBF2 KLF10 SLC25A25 WWC3 GPR157 DPP7 SLC27A2 SYT7 CYB5R1 SNAI2 NRP1 SNTB2 C5 ACACB GAA TPCN1 GPR137B CXCL8 THBD ACSL3 SERPING1 MAFF FAXDC2 USP25 FGA TOR1B DUSP23 BCAM PLA2G12B LAMP2 HESX1 AMIGO2 ALDOC SDCBP2 NBEAL2 GRK3 SERPINA4 DNAJC12 MEGF9 IGFBP2 CDO1 ATP10D CTSF DDR1 C1orf116 PTGER4 PROS1 GSN SHFL NR2F2 TJP3 P2RY6 FXYD3 PDE5A SLC25A16 TMEM144 SPHKAP CD82 IL13RA1 CAVIN1 ALDH3A2 SYTL4 PSAP CTSH APOM TRPV6 SMIM1 PON2 RNF183 TNFSF10 EEIG1 DPYS SIL1 GNB4 ENDOG HIVEP2 SPINK1 RGN IGF1 SLC20A2 RBPMS CRYL1 APELA CSF1R ALDH1L2 BAMBI CDH1 NHERF2 IL1RAP LAMB3 SDSL NINJ1 MXD1 RTL9 LAMA3 FSTL1 DUOX2 ETNK2 PSTK SELENOM TMEM62 CAPN2 FGB FN1 CPA2 DUSP5 GIPC2 NLRC5 ABO BMP6 PPM1L FUCA1 AKR1C3 SERPINA3 PLEK2 AKAP19 GLIPR1 ITGA2 SFXN3 MPC1 SIAH2 EFNB2 TMC4 TIMP1 TCIRG1 TGM2 TNIK VWA1 ABHD2 DCDC2 CNKSR2 RCAN1 SLC39A4 CMTM8 CASP1 LAP3 BAIAP2 SLC19A3 ABLIM1 LAMP1 MARVELD3 LYPD1 HLA-DPB1 TNFRSF12A CMPK2 UBE2E2 BTG3 RASSF4 FAS MBD2 CAV1 TACSTD2 SIRT2 ALPK2 ID1 CD3D CASP4
Column: EMS151900-supplement-Figure_7_Source_Data.xlsx-HLC_D9_DEG-Logfold_change_threshold_1_0

Genes (884): TFF1 SLC15A4 CHCHD6 PCTP TRPA1 DEPDC1B ARSL CCNB1 DSCC1 GLIPR2 UCP2 MCM5 FST INTU NFASC BRIP1 DZIP1L RRP9 ARHGEF39 DENND2B PCSK9 JCAD PTMS TNNC1 TMEM121B SYNDIG1 TMEM106A ZNF397 ACOX3 MSMB LMNB2 CKS2 LAPTM4B NOS2 CLN8 GLI2 KCNQ2 BRCA1 ZNF454 ELMO1 AJAP1 FANCD2 COL9A2 CAVIN3 MIS18A TAC4 LMNB1 BCL7C TRIL ACR PTCH1 GRAMD1B HJURP GLB1L STAT4 BRCA2 KHDRBS2 MNS1 RIPPLY3 TEDC2 MRPL22 CDC6 SERHL2 ADAM28 TAL2 ZNF578 ACKR3 TRABD2B NET1 ACTA1 HMGA2 LMX1B ZSCAN1 PREX1 TEAD2 PSIP1 CENPU GSC PROCA1 PLXNA2 CACNA1H PREX2 KLHL23 C1QTNF4 PLCXD3 ATP11C PTTG1 CCNF LZTS1 SPATA6 TMEM100 ROR2 TIGD4 YPEL2 PODXL EDA MCM10 KIF5A GPR37 HS6ST1 GAS2L3 PLPP4 ANGPTL2 NBL1 GRPR TNNI3 TESC SLC5A9 FAM13C GAS7 HSD11B2 SH3BGR TUBB2B TMSB15B H4C11 LEFTY2 DKKL1 LEFTY1 NXN KIF15 H2AC20 ERBB4 AP1S2 TNS2 LEMD1 FAM86B1 SPRY2 IL27RA EOMES MGAT3 YPEL1 TUT4 SFRP1 CA2 ANP32E BIRC5 PTPRT FZD7 LRRTM1 ZNF792 PRSS1 TLCD3B SKA3 KCNK5 AUTS2 PCDHGA10 CENPK GTSE1 CCDC18 CHD7 CCDC81 CDC25C RPRM PLK1 PRLR TP53I11 PIEZO2 GABRB3 CST1 CDCA4 MYCT1 ZNF660 GNAZ PSRC1 PTPRS MYOCD MIXL1 NALF2 IRX3 CDCA5 LIMD2 MZT1 ABCD4 PCLAF FZD5 GLMN DAAM1 SLC35A3 SHROOM4 SYT17 KCNG1 RNF152 NUSAP1 EZH2 NUDT1 SOX17 RAP2B DOCK8 IGFBP6 TUNAR NUDT4 CCDC141 CDCA7L IL1RAPL1 DPPA4 IGLON5 JAKMIP3 ICOSLG MAFB PAQR5 GRM3 NLGN4X NSMCE3 DDIT4L VIPR2 LRRC75A HHEX SLC37A1 COL27A1 GREB1 TTC6 CRPPA CCNA2 FXYD6 CDH8 PLAC9 NRP2 ZIC5 APOLD1 TRIM36 MAML3 FAM227A CST4 EPHB3 UBE2S METTL21A CPLX1 LIN28A RGMA LRIG3 SSTR2 SEMA6B PIMREG CRIP2 FAM78B LRRC2 H1-5 CPAP IL17RD PIK3R5 PIF1 CHAF1A LCA5L EMC9 CELF2 MCM7 HAS2 FSD1 IL18R1 ASB5 ENPEP NCAPG FOXP2 CCKBR UNC50 TYRO3 CD200 FGF8 CFAP46 RXRG GUCY1A2 PHF21B TIAM1 ZNF521 TMEM63A HLA-DRB1 LRAT GPC4 RNF122 MFAP2 SPDL1 ARHGAP42 CDK1 HS3ST3B1 GINS4 GUCA2A KCP NNAT FICD TNFSF14 NTN4 PKIG MEIS3 GJC1 CEP112 FOXH1 GLT1D1 PRKCQ CCDC71L ANTXR1 PRDM1 PCDH10 DUSP4 COL2A1 INHBE TM6SF1 FAM229B ZFP69B KNSTRN TACC3 RBM24 PAQR4 CHD1L RBM8A BACH2 NEK5 ETNPPL ARHGAP40 DTL ZFHX4 RASSF3 TAFA5 MCCC1 XXYLT1 ACTC1 HNRNPA1L2 RACGAP1 C4orf46 MNX1 GABBR2 JAZF1 INCENP SLC2A6 ARFGEF3 TLN2 ARHGEF15 DLC1 SLC13A3 ZNF43 SDC3 RCAN2 LRIG1 CRLF1 PRAG1 ELAVL2 STC1 LGR5 LRRIQ1 ZNF608 CDC25A FOXC1 INPP4A LNP1 NOTCH3 WDR54 MAPK10 KIF23 CCDC40 AGL EYA2 SHISA9 IGFBP5 PHACTR1 ETV5 KLF7 LOXL2 RNF125 SKIDA1 TTC39B C13orf42 ANKDD1A ITGA9 TIPE1 TRMT44 ONECUT2 CHN2 COLEC12 ADCY2 EPHB6 PRUNE2 HELLS CENPF SLC38A5 MME CRIPTO TMEM132B FANCI SACK1D GLCE CCNB2 BMP2 FAM161A CIP2A CCDC138 RARB CCL2 SERINC5 NDC80 SPRED3 LRRC7 RGMB RCC2 TROAP ZNF519 RUMY4 ARSI SMC4 ZNF107 COL1A2 CEP70 FZD2 AP3B2 RADIL KIF11 RGS8 ADAM19 SLC71A2 AZU1 PLXNA4 SLCO3A1 FANCA NIBAN1 ARHGAP28 MEGF10 FBXO5 NBPF20 SLC34A2 SHISAL2A RASL10B SERPINB9 SGO1 VANGL1 MSH6 WDR76 PELI1 OTX2 RUNX1T1 PTN TAFA2 NUF2 ETV4 ZNF737 LHX1 TMCC3 ESPL1 SPRY4 STMN3 TCTN2 MCF2L2 MADCAM1 FAM222A MND1 CLMP COCH OSCP1 DIO3 NCR1 FAM20A CRELD2 RSPH1 CNTNAP3B SATB1 MYADM REP15 SPC24 CENPH NASP ZMAT1 SALL1 B3GNT2 CLDN11 GPSM2 SP5 CKAP2 DACT2 SPRED1 SUSD4 FAM184A NPM3 ZNF667 IL34 GCNT1 DBF4B FJX1 ZBTB8A SHF AP4M1 CLSPN ITPRID1 TOP2A CD80 BUB1B ITPKB MYORG SLCO2A1 CRMP1 SLITRK2 TPK1 KIF4A LRRC8B DAB1 NR0B1 CADPS RNF130 PPIL6 RAPGEF5 DSEL VASH1 MKI67 PRPH2 KIF20A PSMC3IP ZNF730 FREM1 DLGAP5 ANKS1B GMPR SALL4 LRP12 CCDC181 DMRTA2 P3H2 UBE2T CCDC34 CNTNAP2 VRTN RGS5 ZNF462 C14orf132 MCM6 ITM2A ZCCHC18 C1GALT1 COL4A3 AXIN2 KIF26A FERMT2 RNF24 ZC3H4 NDRG4 UBAP2 WDR31 MAD2L1 KIF18A ST8SIA4 KCNN1 GATM MAGI3 PPP1R9A APC LARP7 RCOR2 EPS8L1 MARCHF11 KIT PLLP ANKRD36 ZDHHC2 CRABP2 CTXN1 TM7SF2 SRARP MEX3A WNT3 SLF1 OIP5 FBXL16 SHH NME5 CXCL14 ZNF48 APOBEC3G POU2F2 LMCD1 SLC35F3 GDPD1 RUMY3 SYNC SOX21 CECR2 MORN2 GATA6 S1PR3 CYP26A1 CENPW EPB41L2 CCDC171 NPL ATOSB SALL2 FGF12 CKAP2L KCNK12 OLFM1 CCDC152 IFT22 ARHGEF40 SGO2 ZNF181 CD34 CACNG8 ROBO3 ENC1 LRRN1 PHF14 PTGES3L MARCHF3 PMP22 RRM2 PMEPA1 TMSB15A TCEAL2 NBPF26 FAM111B LDLRAD3 SSX5 STEAP1B ELOVL2 FAM124A ZWILCH MANEA HLX FEN1 ECT2 RGS6 DRC11 TLE2 GAL NFKBIA MYL7 TVP23A TUBB2A PCOLCE2 GPSM3 PARP6 IFT70A ASPM ACTG2 PIGP TMPRSS11E KIF14 ANLN SLC25A29 XTBD1 IFT81 CEP19 LIX1L GPLD1 ROR1 AUNIP FZD8 FEZ1 ADAM12 GDF11 SORCS1 MSI1 QPCT SPEF2 ATP8A2 IGSF21 CER1 STK26 POLR2J2 SHISAL2B MTSS1 C20orf204 MEX3B CDCA7 UNC79 PTGDS ZNF814 PKM KNL1 ZNF93 MYL4 ALPL PCDH1 SHISA2 FAM167A ANKRD37 HMMR FMN2 COL4A4 PDGFD LRRCC1 PAMR1 GNG11 SPOCK1 PNPLA3 GALNT17 CFAP95 TTK CDKN3 C21orf58 RIMS2 CXCR4 ANGPT2 SPINK5 PLAGL1 LRRC3 LRRC34 GNG2 COL8A1 ST6GAL2 AIF1L KIF20B IVNS1ABP RAB17 VCF2 C19orf81 VWF CDCA8 APOBEC3D SAXO2 CD40 MXRA5 PORCN PALLD MT-ND6 CALCR NTF3 CHST11 DNAAF4 CGNL1 MSH2 DPYSL4 CA14 CAMKMT NODAL TRDN SIX3 JAKMIP1 CEP162 MAMDC2 CCK SERPINE2 TMTC1 PDLIM7 CDCA2 MYOZ3 WDR86 PLSCR2 CTSV PODN KCNJ3 SPC25 NXPH4 DYNC2I2 ATAD5 UHRF1 PPM1N RIMKLA TK1 SEMA3E GPR162 DLGAP1 GPM6B PRSS2 LRATD2 USB1 KIF2C P2RY1 CLVS2 KLF8 PRIM1 L1TD1 SYT10 MOK KIZ TRPM2 SEMA3A H2BC9 TSPAN12 ANKRD36B CAPN13 FHOD1 SH3GL3 PRC1 OSBP2 TCF7L1 COL9A3 ARHGEF4 ARL4D DSCAM EFR3B SLC35E4 CUX2 PRICKLE1 TRPC4 RASGRP1 CNNM1 SLC2A3 SAMD3 FGF17 ANK2 TRPM3 EFNA5 MYO10 ZNF385B TUBB3 WFDC2 ZNF385D TVP23C HMGB3 DERL3 SLFN13 ISL1 TRIB2 UBE2C CCDC170 MIS18BP1 ZIC3 KANK2 APEX2 MTUS2 AURKA SHCBP1 TRMT9B SOX11 TPX2 NUAK1 ZNF724 MYL3 BUB1 TMEM14B TPBG TNNT1 GPX7 ASF1B CDC20 SEMA5B CHEK1 MPPED2 CIT POLD3 AURKB KCNH8 RIPK2 CALB1 BSPRY PDZD4 CENPE CKS1B PAX6 NCAPH ARAP3 PRR11 TTN CCNG2 LGALS1 MB SPOCK3 HMGB2 PRRG3 DIAPH3 XRCC2 ZNF630 BFSP1 FBXO34 PRR4 RASL12 KIF18B OXTR GRIN2B DYNC1I1 CEP135 VASP ARHGAP11A DEPDC1 FYB2 SLC22A31 CEP55 NEK2 ADAMTS18 FOXM1 COL5A2 ANKRD36C CTTNBP2 WWOX ZIC2 SEMA5A MACROH2A2 DNMT3B MAP2K6 GFPT2 BHLHE22 MGST2 PPFIBP1 SMAP2 DYNLT2 ELAVL4 PDZRN3 C1orf21 STMN2
Column: EMS151900-supplement-Figure_7_Source_Data.xlsx-HLC_D9_DEG-Logfold_change_threshold_1_0_1

Genes (1177): KIFC3 PHLDA2 COL12A1 PLA2G4A CDKN1A GALK1 ABCA7 KIT TMEM92 APOH SPHKAP BATF3 RGS17 MPZL3 LIPH UAP1L1 DKK1 NCAM1 ORMDL2 SLC20A2 CGNL1 CASP10 PAQR5 LIN7A FMO5 PACSIN2 PDCD4 NKD2 HSD3B7 GPM6A EGR1 HBEGF MME PLIN2 SULT1A1 MORC4 NYNRIN TACC2 FOSL1 ELAVL4 STXBP6 SHFL ITPR3 TGM2 SUCLG2 HSD17B8 RCL1 PLPP1 UBE2E2 PROSER2 MACC1 CRYAB MAOA SLC2A1 C3orf52 NPNT NEDD9 SOX6 LAMB2 PAPSS2 CYP1A1 AKR1C1 IFI6 TAP2 AOX1 CCL2 SMIM14 ARSI COL9A2 TTC39C IRF2BP2 H2BC5 LOX IFIT3 TFF3 C1S LAMB3 PUS7L PLGLB1 WNT4 LAMP3 APOBEC3D NRG1 IER3 STAT1 NRBP2 ARSD SDSL AGR2 HK2 RTN4RL2 DERL3 TRIM9 VSIG2 CAVIN1 SLC5A9 H2AJ ABCA5 CPE FAS APOBEC3G BST2 SNAI2 SPINK13 P4HA2 RRM2B MAPK8IP2 NFKBIZ SCARB1 OVOL1 AGT PDGFRL VAMP5 PPARG ACTA2 LIPA GRHL2 NNMT ELK3 CRYL1 H4C8 OVGP1 SLC15A3 PER1 BATF2 C2orf72 SERHL2 PIK3C2G IL32 JAK2 LURAP1L CTSF AFP MMP11 IFIT5 FEZ1 RSAD2 PLXNA4 TRADD IFI35 CLIC6 PDIA5 THRB SPRY4 TMEM61 GUCY2D ANKDD1A SORD KLF10 JCAD TMC4 MOK SHISA2 SDHB TNFRSF10C BSCL2 ACAP1 BHLHE22 ZNF419 NODAL INPP5D GCLC SAMD3 CREB3L1 DIAPH2 SHISAL2A ARHGAP40 ZNF521 FOS ALDH1L2 OAS1 ITGA2 IFITM3 JAKMIP3 LTBR ALOX15B IGSF23 HPSE SEMA5B TMEM100 PPM1L EDN1 PTPRJ SLC40A1 GGT1 STAT3 INHA SLC16A4 ISG15 LRRC2 OAS3 ANGPT2 KISS1 PPARGC1A ALDH3A2 GSC MTUS1 PLAUR TMEM91 CTSO GABBR2 COMT PCSK5 DEPP1 GAA PNMT HLX GLCE EPHX1 TENT5C SP110 CPS1 TCN2 CCPG1 PARP14 SLC39A4 GADD45G BACE2 SERPINE1 RBP4 STX11 AP3B2 CCK PIK3R5 G6PD DENND2D ANGPTL4 FAM110C F2RL1 HKDC1 SPON2 SDHA TC2N S100A9 NR5A2 CFB FBXO32 RNLS PDGFD LGALS3BP SLC12A4 A1CF GDF15 SAMD4A KCTD16 STAP2 MOBP ETV5 ODAD3 IFNGR1 CREB5 TCIM DEPDC7 FABP3 CDC50A DDR1 MIXL1 MAP2 SAA1 SYT7 NAT1 LAMA3 DUOX2 IRF7 HK1 SQOR MT1G HSD3B1 COBLL1 SGK2 TBC1D8 SH3TC1 CITED4 SLCO3A1 TTC39A BIK FAM131C NPW ASS1 NEURL1 SP140L SPOCK3 MBL2 MYCT1 GJB1 GRAMD1B CLDN4 ARID5B TFEB HPD ANGPTL3 NABP1 SPINK1 ETV4 DUSP10 NEFM FMN2 LTBP3 IGFBP7 TMPRSS13 RASSF4 CCDC68 GPNMB FAM3B H1-2 MBNL3 TMEM59 SERPINI1 VRTN RND1 FAM241A MYC IMPDH1 CPT1A MLXIPL TFPI TGFB1 ZDHHC14 MGLL PAPPA PNP AKR1C2 SERPINF2 MBNL1 DDX60 PROC ME3 CFLAR GBP1 RAB29 SFXN3 GPRC5A TMEM176A GADD45B GPR137B HERC3 IL13RA1 NECAB1 CBR1 SLC15A2 ADAM15 ARAP2 PTGR1 KLB PRSS1 MGAT4A MARCHF3 ERO1A PRSS22 APOBEC3F TRIM5 B3GNT8 P2RY6 TMTC1 NBL1 PRKCH CALB1 PDE8B IFI16 LMX1B FLNC DDX60L MANBA GAL SFTA2 MT1E PTGER4 LAYN FGG UNC79 CNTN4 COL8A1 C5 MTUS2 COL6A2 RNF213 IFITM1 FAM47E ASGR2 TAC1 ERVMER34-1 TMEM255A CLIC5 G0S2 JAK1 TMED5 COL4A3 AIFM2 GABRB3 SEMA5A RTP4 LBP TRANK1 SHISAL2B SEPTIN6 ITPKB RGS20 PLAAT5 VSTM2L TMEM176B ETS1 FUT8 CYBA NMI EGR2 SLC16A3 CD3D MYOCD ARSA SMAD3 LEPR JUNB ALCAM SAA2 ANKRD29 CLTRN HP BAAT NGF TNC ZFP36 ITGA1 A2M PARP12 DNAJB9 RGCC RXRG PARP8 LHPP SHROOM3 RUNX1T1 TMEM144 ERP27 RDH10 LMO7 TANC2 HAO2 TMPRSS2 CLMN SAT1 CCND1 B2M TMEM156 FZD5 SAXO2 LEFTY1 CNTNAP2 CD55 LRIG3 TYMP EFNA3 HES1 TM4SF18 IFITM10 CBX4 H2BC21 HELZ2 TM4SF1 PSMB8 EPHA2 PIK3AP1 NFIA BACH2 FAM167A VGLL3 NDUFAF3 IGFBP6 SERPINA4 TENT5A CALCR IL1RAP ISG20 IL1R1 CD68 CSF1R TRIM22 FMOD DUSP1 MT2A KLF9 CBLC SYT10 F3 TRPV6 RNF152 CEBPD CMPK2 PTPRE SYTL4 SSTR2 IFITM2 APH1B ILDR2 RGS8 NPL IFI27 KRTCAP3 C3 FGF8 HLA-A HAAO EFEMP1 IRF1 CPED1 IL18R1 LTB KRT7 MNX1 SERTAD1 ARHGEF28 FSTL3 ANG MET PCSK6 ACSL1 ZDHHC2 QPCT EPDR1 CARD16 LRATD1 POLD4 PLOD2 MAFB CAMKMT ZC3H12A RELB MCM6 ALB FXYD3 ACSL4 TNFRSF10B LEFTY2 STC1 HERC6 PAX6 FGF17 SELENOM SLC12A7 HERC5 SDC1 CYP26A1 CXCL8 NAAA CTBS TANC1 HAGHL ITGA9 BHLHE40 IRX3 UNC93A PSAPL1 COL4A4 BCO2 MUC3A CXCL2 DAB1 PID1 GSTM3 VWF AREG GSTA1 TBC1D8B RNF149 THSD7A TGFBR3L PTPRU C1R THBD ORAI3 ITM2A TBC1D4 ALDOC GRHL1 AKR1C3 ART5 UNC93B1 MCL1 SMARCA2 WBP2 LIX1L ZNF467 PCDH1 GLIS3 HLA-C NR4A1 SDCBP2 CDKN2A FGL1 ABLIM3 BDNF NFASC HGD GBA1 SLC1A1 NEFL PCSK1N SEC14L2 SELENOP OPTN ELMO1 GAREM1 FZD2 TRDN GALNT17 ACSL3 RHOU RFTN1 NDFIP2 IL2RG KNG1 VCAM1 S100P LRRC3 PLEKHF1 RARRES2 SPRYD7 CD80 GAS7 F12 GBE1 CLYBL SERPINB1 CFI SEMA3C LRG1 HIPK3 MCCC1 MAMDC2 CTSB BIRC3 ZG16 WIPF1 PDIA3 EOMES PYGL DGKH SIL1 GALNT18 NPC1 ACSF2 SSBP2 IFIT2 EPN3 CNNM1 IL18 PLXND1 RBM46 OTULINL LGALS3 TMEM225B EGFR PMEPA1 NR0B1 LRIG1 FOXN2 HCAR2 FAM124A JOSD1 FAM222A FBXL8 TNNI3 PIGZ PKDCC KLF4 DEPTOR P4HA1 CLDN11 CSF1 COL22A1 MXD1 EGF SPSB1 LGI4 ACSL5 RIPOR1 CPA2 C1GALT1 ALS2CL SCARB2 EPS8 REEP1 TFF1 NFKBIA MLLT3 ACSS3 EHD2 B3GALT4 PHF11 RGS16 ELF3 SLC41A2 ARHGDIB IL15RA NRP2 PTPRM CCNJL SPOCD1 NAMPT ADGRF4 LYPD1 DTX3L USP18 GIPC2 SPHK1 SYBU ETS2 SLC19A3 SDC2 MSMB SPX PLAC8 LMTK3 BATF PLEK2 OLFML3 SIAE ADAMTSL4 PLA1A TUBA4A ACSM2A GALT GPC4 KLF3 KLHL5 PLAAT4 RRAD PMP22 TRNP1 KIAA0040 TAPBP GATM FHOD1 RAB32 ABCG2 CAMTA2 MLPH PXDC1 NEBL EPB41L4B TNFAIP8 PITPNM2 HSD17B2 ACSM2B SIX3 MAFF PLP2 TTC39B CCN1 PALMD MAPK13 CCL20 WNT5A TIMP3 MECOM SEMA3A SERPING1 CATSPERG CD9 AMBP SLC67A1 ECHDC3 NFE2L3 AJAP1 HTATIP2 ITPRID1 IFFO2 CASP4 ORM1 TMEM54 P2RX4 MBD2 MICA PLCB1 ETV7 GBP3 DGCR6 HPS3 CASP1 ANO1 SIM1 ST14 HCAR3 APOL2 NTN1 OAF FGA LPCAT3 MCF2L2 UBE2L6 AHSG IFIT1 AVPR1A RUNX1 TESC SULT1A2 CPEB4 HECA ERMP1 PIM3 JAG1 COL5A2 LETM2 PROX1 CCDC170 PROCR CHST2 MX2 SLC13A3 CD302 STARD4 AXL RNF212 CHRD MUC1 KRT6A PPP1R1A LRRC7 ZIC3 MARCHF2 RPP25 ABCD3 CYP2J2 IFIH1 STOM MGST1 HDAC9 C1orf116 APOL6 GPR87 ITPKC OSBP2 ERAP1 FREM1 CDO1 DHRS7 ADCY2 L1TD1 PLG BLVRB SLC25A12 C13orf42 ALDH4A1 GOLT1A NR1H4 VIPR2 GPX2 SNX8 FABP5 ITGA3 CLDN18 HSBP1L1 MEGF9 ALOX5AP SFN GPR157 SORBS1 FLVCR2 PRSS2 MBNL2 RND3 RIGI CFH CEBPA CP APOL1 STAT4 MAP1LC3B2 HLA-B LRP11 CYGB HLA-E SULT2A1 SAMHD1 OPN3 NTN4 LGALS8 XAF1 ANPEP BMP1 GCNT1 SULT1C2 DIO1 TBC1D2 OSGIN1 ORM2 ATF3 SUSD3 FAM20A CXCL16 AQP3 EFNA1 VWA1 RSPH1 USP25 RAB27B C1QTNF1 TNFSF10 F2 TRIM38 OLFM1 TMEM45B PLAAT2 PLSCR1 ABCA12 PGCKA1 H2BC11 RNASET2 MXRA5 SERINC2 CXCL14 RGMA CDCP1 ITGB6 ELL2 IER2 NFIC MICAL2 IFI44 PROS1 ELOVL5 DNAJC12 DHRS3 ALKAL1 TCIRG1 PSMB9 NEDD4 SLITRK4 MAN1A1 TNS1 ZNF488 RILP ENC1 SCUBE2 SLC25A25 H2AC25 DOCK8 FOSB SPTSSB SLC46A3 SHH DIPK1A LGMN SGMS2 PRLR ZNF165 SERPINC1 FGB CLSTN2 ABCC3 GLIPR1 SERPINF1 IRX2 HES2 HPX GRIP2 ALDH1A3 RAMP1 IP6K3 SNORC RRAS OAS2 TNFAIP3 CAVIN3 CDH3 ACKR3 TMEM140 TUBB2A MAT1A PIM1 GRIN2B NUPR1 DUOXA2 TFPI2 GBP2 AFAP1L1 CER1 LRP10 PTGS2 JAZF1 SOX21 PLSCR2 H2AC6 SLITRK2 LAD1 BICC1 SLC7A2 EPAS1 MESP1 HNMT CAPN5 HSPB8 CTSA BTN3A1 SGK1 ZG16B SMIM1 TACC1 RASGRP1 STEAP3 CIMAP1B ALDH1A1 IFI44L CPQ CD40 MCUB S1PR3 HYI GPAT3 FKBP5 RDH13 IRAG2 TRMT44 NID1 PIWIL2 MX1 ERO1B DDC ADAMTS9 EMP3 CXCR4 IDUA ENDOD1 TAP1 SYNPO CDH12 SERPINA1 MST1 MT1H TSPAN4 LAMP2 PLK2 GCNT3 BMAL1 TDO2 MELTF TBC1D2B SLPI TF FAM174B SUSD4 ICAM1 SLC37A1 NR3C2 CLDN1 PRKCQ PAQR8 CXCL17 MOCOS PLXNC1 FBXO2 LGR5 CPM UCP2 BCL6 CD109 DUSP15 SIGMAR1 MGAT4B CPEB2 ASB5 MGMT GUCY1A2 COL1A1 AEBP1 IRS2 PSMB10 CASP7 COL14A1 ACOT4 CCN2 IL6R CD82 ANXA9 PLPP4 LYST NLRC5 EPSTI1 TBC1D7 LMCD1 PWWP3B PLAGL1 EYA2 LOXL4 ST6GALNAC1 RARB DSCAM RAB20 TACSTD2 ATP8B1 JAKMIP1 SLC38A3 THBS1 ZNF296 PIEZO2 PHLDA1 RASGRP3 TRPA1 CSF3R LRRTM1 NXPH4 PRSS8 PGC CLGN HAS2 APOC3 BTN3A2 NOS2 ANXA1 MPZL2 CEACAM1 FAXDC2 MAPK4 UBA7 IGF2 PALLD DEFB1 SLC8B1 SPOCK1 FZD8 INSR RRAGD SP100 MMP24 SLCO2B1 CYB5R1 LAMC2 WFDC3 TM4SF4 LBH RAB6B PARP9 GFOD1 CDKN2B TNS2 DAAM2 TSPAN7 SORCS1 PHACTR1 BCL3 QSOX1 TSPO CNTN3 COPZ2 RNF103 NCF1 DOCK9 SPP1 HIVEP2 RPRM PAM CDH1 KLRG2 SPAG4 MASP1 OSMR GALNT3 ITPRID2 SLC30A2 ASAH1 PRSS3 MVP TINAGL1 TVP23C MAP3K8 TRIM21 RASEF ACOX3 METRNL SERPINA5 EDIL3 PCSK9 ITPKA LRAT TM6SF1 GLTPD2 SCNN1A LZTS1
Column: EMS151900-supplement-Figure_7_Source_Data.xlsx-HLC_D12_DEG-Logfold_change_threshold_1_0

Genes (371): KLHL4 NKX2-5 SLC7A8 ACTC1 TAFA4 PRTG NRGN RSPO3 TRIM17 CCDC80 SLC8A1 TMEM98 IHH FRMD4A NKAIN1 PABIR3 PLPP3 CXXC4 ZNF765 COL4A6 CLVS2 FGFR3 CENPE SCD5 RGN KNL1 PDE3B SCUBE1 LOXL1 MXD3 NEXN GATA5 FGFR2 MYBL2 FOXM1 TGFB2 FBN2 ESRRG TTK ISL1 ESPL1 TXNRD2 FGFR1 SP5 ID2 SULF2 C21orf58 BMP7 BMP6 IGSF10 ANK3 DONSON SHROOM4 TBX3 DUSP9 LYPD6B PALM3 PTK2B SMAD7 PPFIBP2 CST4 SYTL5 UGT3A1 NPY CELF4 GABRE FJX1 SPON1 KRI1 SHF CCNF BMP2 AURKB CDK6 SOX11 TAC3 TACC3 FILIP1 CDC20 SKA1 LMO4 GCNT4 PRC1 BORA HNF1B KCNK5 TRIML2 HESX1 RGS5 RNF122 KIFC1 RAB3B ZNF813 ID4 RFX6 CA4 ID3 CCDC181 CCNB2 SYNDIG1 SYNE3 ARHGAP24 LCN15 TRIP13 NLRP2 CDC25C VWA5A CDCA3 NLRP1 HOXB2 SACK1D DBF4B SLCO2A1 ANXA6 IGF1 NDRG2 PLAC9 PTPN5 COL19A1 KLF12 GPR161 BRD7 BPNT2 CYP4X1 CDCA8 NCAPG ITGB8 TROAP UBE2C TMEM150C SMAGP CREB3L2 DNAJC22 MGAT3 OVOL2 TMEM232 H1-5 ZNF248 CDCA2 TRPC4 APOA1 HLA-DPB1 HJURP SALL1 MKI67 MYL4 ARHGAP11A SLC25A18 TSPYL4 CYYR1 LGALS2 SMAD9 SMAD6 MID1 PDGFRA CEP112 AMOT MYL3 CD34 CIT CEP78 SPMIP5 BMPER PCP4 FGFR4 IGFBP3 GNG2 MCC CCDC183 CHST13 LFNG FAM89B COL4A1 LRP2 ANXA2R KITLG DEPDC1 S100A1 B3GNT7 PODN SAPCD2 BAMBI GPR82 ANLN CENPA SAMD11 ST3GAL1 GATA4 RORA APELA MEIS3 NEK2 DPPA3 ADAMTS19 GTSE1 PITX2 FAM227A FZD4 DYSF ID1 FBLN2 KIF14 ITLN2 CDK1 BIRC5 NOG APCDD1 CNKSR2 FRZB ZNF37A CDHR3 AKAP19 PCDH17 KIF23 EXPH5 ZBED3 PODXL CSPP1 GADL1 MAF ZFP14 RFX2 DLGAP5 NR4A3 ANTXR1 RUMY3 POU2F2 TRIM59 WFIKKN1 ASPM SLC22A3 RGS2 SORL1 PRICKLE2 RIPPLY3 ARHGAP11B GREM2 KIF4A RTL9 NIPAL1 ZFP42 ZIC5 SRGAP1 UNC5B PRR15 GAL3ST3 PIF1 DEPDC1B SLCO5A1 CENPF UGT3A2 ZNF611 COL4A2 CDKN1C APOLD1 SCN7A UNC5D CALHM6 LIFR CDH13 SESN3 PGM2L1 SPSB4 HABP2 HS3ST3B1 KIF20A KIF11 TSHZ2 NALF1 RASGEF1B DNMBP CCDC150 TOP2A DOK6 ZCCHC24 CADM1 GRIA3 CEP55 MYCL E2F8 RASGRF2 SLC4A4 HSPA12A SLC6A4 KIF2C LAMB1 GPRC5B KCNK10 KCTD12 TNFRSF19 APOM EPHX2 ADGRA2 FAM181B ZNF385C SLC6A16 NUF2 CLDN19 KIF26B CST1 PLPPR3 PRR11 EPHB2 HBE1 KIF15 SP8 PLEKHG4B JADE1 PAPSS1 RASSF10 NDC80 LYPD6 CCDC74B SBSPON ACOX2 SNCA FRMD4B PITX1 ANXA8L1 KIF18A IQGAP3 KIF18B SLC2A3 RAB31 TRABD2B CUBN B3GALT1 EPHA4 SLC16A9 SPTLC3 SCT XXYLT1 MEF2C TMEM158 AMHR2 MYCN RGS9 SIPA1L2 PTPN14 MRAP2 LGI2 SMLR1 ANGPT1 ROR1 VEPH1 TET1 ACVR2B GLIPR2 MMP16 CCNE1 DACT1 TUBB4A DENND2C RASSF2 HIBCH PALD1 FLRT2 HS3ST1 GAS2L3 ARMH4 EFR3B EFNB2 BEND5 CKAP2L STEAP2 TCEAL5 PTCHD1 PIMREG HNF4A VCAN PLK1
Column: EMS151900-supplement-Figure_7_Source_Data.xlsx-HLC_D12_DEG-Logfold_change_threshold_1_0_1

Genes (647): HCAR2 COMT DNAAF1 PAX6 TRIM6 PPIL6 FAM78B KCNQ2 LEAP2 SHISA2 ACSM2B CD3D CDCA8 B3GALT4 ODAD3 RFTN1 TMEM232 TUBA4A HGD FMOD DUSP7 SUSD3 GSC HSD3B1 VAMP5 SERPINA5 SPOCK3 ZNF608 CRIPTO TAP2 IFI6 TTN DYNC1I1 GUCA2A H2AC6 HHEX PIF1 MKI67 PLSCR1 ST3GAL1 GBP2 CD68 NUF2 CPM HJURP KIZ TGM2 TAP1 TM4SF1 CDC20 ARHGAP40 COL9A2 TNNC1 CDCA2 LEFTY1 CIMAP1B BCO2 LHX1 TFPI EGR2 NMI QPCT IGFBP4 SAMD3 RASSF10 MYADM PSME1 STK17B SPOCK2 NNAT MYOCD ZNF578 CER1 COX7A1 GPM6B IFI35 VWF IL15RA NOS2 TUNAR CXCL14 GALNT3 IL18R1 TNFSF10 LOX PTGES3L EYA2 GCNT3 IGFBP7 KIF11 PREX1 PLAGL1 DUSP5 TTC39B ARAP3 KLF4 PLAAT2 PSRC1 ANKRD37 SAXO2 C1GALT1 IL32 ORM1 BTN3A2 CD40 NSMCE3 FGF8 ZNF248 SERPINA4 SDCBP2 LETM2 SLC5A9 SLCO3A1 GABRE LNP1 NOG PRSS3 NFKBIA S100P CCDC152 GPC4 SLC2A3 PSMB9 MICA CALB1 ISL1 RPS6KL1 KIF14 RGCC ONECUT2 RXRG GLIPR2 SLC16A3 DIPK1A GABRB3 PCDH10 SEMA3E ZBTB8A CKAP2L ZNF37A CHCHD2 C19orf33 LRG1 KRT6A OAS3 ZNF667 PSMA6 SAA2 HLX FHL1 RADIL CHST11 PLXNA2 RNF125 GLCE RPRM NFASC CLSTN2 CMPK2 PSMB8 ACKR3 XAF1 ROR1 CXCL17 TMEM100 ZHX1-C8orf76 RASGRP1 SHROOM4 CCNF GLRX HNMT H2AC20 CLGN OPN3 TAFA5 ANGPT2 MXRA5 ST8SIA4 CYP4X1 TAL2 FBLN2 OXTR MX2 TCIM DEFB1 EMP3 KCNK5 SERPING1 FCGRT FGL1 ZNF558 RASL12 EEF1A2 RAB42 ACTC1 IGSF10 SOX17 MME CALCR CST1 GPR37 MT2A TMEM150C TINAGL1 SYT10 DMRTA2 CTU1 OLFM1 HS3ST3B1 OAS1 RGMA GTSE1 SHISAL2B SLC35F3 ZIC5 MGLL PRKCQ SPC25 CP ENPP1 ASB5 DDX60 H2BC9 APOL1 SORCS1 RAB20 IGFBP3 CXCR4 DUOX1 IFIT1 DGKH APOL2 CBX4 IFIT2 RFX6 GRPR SPRY4 FEZ1 CRYAB NODAL APOC3 AGT IFIT5 FAM124A C1orf21 LGALS1 TOP2A CNNM1 BHLHE22 TRPA1 IFITM1 SLFN5 MT1G GAL GPSM2 LGALS9 FAM184A FOXP2 CAVIN3 SPAG4 ANKRD36B SLC37A1 ALB LGALS3BP NLRC5 ZNF419 TBX3 DDX60L MYCL AJAP1 TNFSF14 PITX1 CENPF PIP5KL1 APOL6 ZNF521 LMCD1 TMEM132B ISG15 TACSTD2 SHH MYCT1 SLC30A2 CARD16 KIF26A CDH13 SLC15A3 GLT1D1 SLITRK2 PIK3R5 TSPAN31 TMEM140 RTP4 PXMP4 SPOCK1 LRRC75A ANKRD36C IGLON5 H4C8 C13orf42 CASP1 PRSS2 RGS9 FXYD6 TIAM1 FREM1 CNTNAP2 CFB SKIDA1 CCKBR GNAZ MYL4 CST4 IL2RG NDRG4 SULT1A1 KNSTRN GPRC5A ARHGEF15 GPLD1 MYL3 NEDD9 IL1R1 PIMREG CADPS PODN ELMO1 PSME2 MAP2 HSD11B2 PROCA1 SFXN3 PLP2 RRAS CFH HLA-E MPPED2 CDC25C ICAM1 IP6K3 PLAC8 ADAMTS18 IFIT3 ETS1 SNAPC1 SLPI PDLIM4 NCAPG TRMT44 BUB1 PCDH1 IFI27 DEPDC1 RIPPLY3 NALF2 PAQR5 CCDC80 PCSK9 PGC INHBA CCDC81 DIAPH2 CYP3A5 MEGF10 GNG2 PRICKLE1 DACT2 MX1 MUC1 CLDN11 ACSM2A ANXA8L1 CCND1 HLA-C PORCN NCR1 GBP1 L1TD1 GAL3ST3 HBE1 PRC1 PARP14 ERBB4 H2BC5 TM4SF4 THBD RCOR2 SLC34A2 MSH6 TMPRSS11E PRR11 LOXL2 INCENP SP110 HMMR SAA1 ZIC3 DLGAP5 SOX21 TRIM22 ADAM15 TMEM156 TRPC4 SP100 PMEPA1 EOMES LURAP1L LEFTY2 CD34 RBIS PODXL LRIG3 SYNPO FOXH1 MYH14 PARP12 IFI16 PPM1N SEMA5B JAZF1 SLC8A1 IGSF23 SFTA2 ALOX15B PLSCR2 PLEKHA4 MEIS2 ARHGAP28 MT1F EGLN3 KIF15 CPT1A MT1H ASPM SALL4 CCL2 TNS2 KCNK10 TMPRSS2 TF MSMB HSD17B2 GRIN2B TM6SF1 GLI2 ARHGEF39 C1R ELAVL4 MT1X TAFA4 C3 SLC2A1 NRP2 P3H2 FAM167A FMN2 RIGI CD9 C20orf204 APOLD1 UCP2 ISG20 MOK HOXB2 SHISAL2A ORM2 SLC39A8 MEIS3 ACVR2B LDLRAD3 MAOA IFIH1 LAMP3 SCUBE2 UNC5D RGS5 KIF20A APOBEC3G OSBP2 NUAK1 CEP70 PLXNA4 CCDC141 RNF152 ANKDD1A AGR2 CCK MAMDC2 ANXA8 MT1E PHLDA2 GMPR MYL7 PAPPA FAM20A TMEM225B NNMT GBP3 ZNF792 SP5 ITGA1 TMEM176B HLA-B IRF9 LRRC7 TRDN SERPINE1 PLCXD3 BIRC3 COL9A3 SERPINE2 IFI44L MICAL2 VRTN KCNK12 PLEK2 ACOX3 MARCHF11 LTBR SGO2 LBP MAP3K8 S100A9 SQOR ADAM28 OAS2 HESX1 CYP26A1 CCPG1 PLPP4 RSAD2 AVIL SLC13A3 PLK1 CEP19 BATF VIPR2 FGF17 IFITM2 LRRC2 LGR5 PIK3AP1 VSIG2 TCIRG1 NXPH4 AMBP TBC1D2 BST2 ARID5B CLVS2 FUT2 TMEM176A GATA3 ZNF724 IFITM3 CAPN13 DIAPH3 RGS6 HAS2 SEMA5A H1-2 CPS1 KLF7 GALNT17 BMP2 PNMT OSMR UNC79 TCEAL2 CFI KIT SLCO2A1 LEMD1 MLPH PSORS1C1 PLAAT4 USP18 CRMP1 STC1 ID4 ITPRID1 NDC80 ACSL5 DIO3 PLAUR DAB1 FXYD3 CASP4 IFI44 DSCAM ANKS1B CXCL16 DERL3 KIF4A SACK1D SP140L S1PR3 PHACTR1 ZG16B DONSON ZIC2 BMPER TMEM45B KCNG1 KRT7 RGS8 ZNF630 ABCC3 SMAD6 SHFL SSTR2 DLGAP1 SLC2A14 STAP2 VSTM2L HP PRRT1 PALD1 GAREM1 ZNF385D UBE2L6 MIXL1 IRF1 MCF2L2 IRX3 VGLL3 GPSM3 CAMKMT RGMB NR0B1 SLC15A4 SAMD11 TNNT1 FHL2 ITGA9 PLLP H2AJ ZNF385B CENPE HERC6 GFPT2 PPARGC1A SERHL2 TMEM38A CFAP95 CXCL2 NEK2
Column: EMS151900-supplement-Figure_7_Source_Data.xlsx-HLC_D14_DEG-Logfold_change_threshold_1_0

Paper: PMC7617064 (part 17 of 20)
